Paper: PMC2633768
Gene lists read by software from the paper's tables and supplementary files (Rummagene). Names were converted to human gene symbols, whatever the organism studied; row order is not kept.

Column: v1.xml-Table_1-ASIA_neurological_level
Genes (5): C4A, C6, C7, CD4, SLC25A5
